Paper: PMC4954934
Gene lists read by software from the paper's tables and supplementary files (Rummagene). Names were converted to human gene symbols, whatever the organism studied; row order is not kept.

Column: main.nxml--MMPs
Caption: The gene array data indicate expression primarily of MMP1, MMP2, and MMP3 in PSCs (**Table 1**)  MMP and TIMP Gene Profiles in PSCs and in PSCs Co-Cultured with Cancer CellsGene NameTIMP1TIMP2TIMP3TIMP4
Genes (11): MMP1, MMP9, MMP8, MMP7, MMP15, MMP2, MMP12, MMP10, MMP14, MMP3, MMP11

Column: main.nxml--Unnamed_3
Genes (10): MMP28, MMP20, MMP27, MMP17, MMP24, MMP26, MMP21, MMP19, MMP16, MMP25
